Paper: PMC8516988
Source: Rummagene, which extracts columns of genes from supplementary tables. Genes are given as human symbols even where the study used another organism, and not in the table's order.

Column: 41598_2021_Article_99867.nxml--Gene_name
Caption: top 20 differentially hypo-methylated m6A mRNAs in T versus N are listed in Table **3**  The top 20 differentially hypo-methylated m6A-mRNAs in HbH CS thalassemiaBCL2A1CD93ARHGAP4SUSD1MYO1FSLATOM1ARSGMEFVG0S2RP11-80B17.1TLR10TTC30BPAMUACADDX58GOLGA1ADCY3CHRNA1LIPF
Genes (18): RIGI ARSG PAM CHRNA1 MEFV LIPF G0S2 BCL2A1 SLA SUSD1 TOM1 UACA CD93 ADCY3 GOLGA1 ARHGAP4 MYO1F TLR10
